Paper: PMC11887128
Source: Rummagene, which extracts columns of genes from supplementary tables. Genes are given as human symbols even where the study used another organism, and not in the table's order.

Column: 12967_2025_6310_MOESM2_ESM.xlsx-A-Gene_Name
Genes (163): HLA-DRA, CD9, MDH1, APOH, HAPLN3, VASP, UBA1, ITGB2, C1QC, S100P, CHGB, CALR, CFHR3, CLIC5, FLNB, PIGR, SH3BGRL, SELENBP1, FKBP1A, HABP2, EFEMP1, CSRP1, CRIP1, FCER1G, ANK1, PLS3, APOA4, ITIH1, KRT84, CYTL1, S100A6, F5, CDH1, PLXDC1, NUDT5, MSMP, DMKN, GDI1, ST13, C2, CALM1, FMOD, PCOLCE, HLA-B, HSP90AB1, CD248, HRG, GOLM1, OLFML3, SPARC, DPYSL2, FHL1, ANGPTL7, ANXA5, MIA, A1BG, TLN1, COL5A1, CD47, LUM, ANXA1, TIMP1, CILP2, GASK1B, TGFBI, IQGAP1, MYOC, TPM4, IGFBP6, EPB42, C4B, C1S, PTPRC, CILP, APOC4, ANXA2, COL1A1, KRT85, TPM3, NHERF1, COL1A2, POF1B, PLP2, TUBB8B, PTGDS, RNPEP, LORICRIN, SCUBE1, AHSP, DCN, ADGRE5, SLC2A1, FUCA1, C1QA, C4A, ITIH2, TUBA1B, FGFBP2, SLPI, SH3BGRL3, SOD1, HBG1, AKR1B15, CRTAC1, C1R, WDR1, PPIC, AMBP, TK2, S100A4, VSIG4, KRT80, F11, S100A10, TIMP2, CLTC, DBNL, SOD3, GK, CNDP2, ASPN, ACAN, SSC5D, ADIPOQ, PRDX6, IGFBP4, TNC, MMP3, PSMA4, ANXA6, HGFAC, VWF, MYL6, PDIA3, COL3A1, CD163, EEF2, PNP, ALAD, LYVE1, MTPN, ANXA7, CFI, APMAP, AFM, EFEMP2, HAVCR2, STOM, CHRDL2, HAPLN1, CHAD, MMP1, HCLS1, VCAM1, LTBP1, GNB1, MASP2, MYH9, LRRC15, FLT3LG, FN1, VIM, MMP2

Column: 12967_2025_6310_MOESM3_ESM.xlsx-1-Gene_Name
Genes (12): CD44, COL1A1, MMP3, FN1, LYVE1, SOD3, EFEMP1, ITIH1, ACAN, PCOLCE, ITIH2, C4B
